Gene lists read by software from the paper's tables and supplementary files (Rummagene). Names were converted to human gene symbols, whatever the organism studied; row order is not kept.

Genes (18): GSTP1 SOX9 CNP GPD2 GPAT3 MBP PAX6 MOG FOXO4 FOXO1 NTRK2 GPD1 RTN4 NCAM1 RPAIN CSPG4 NKX2-2 GFAP
Column: v1.xml-Table_1-mRNA

Paper: PMC5577392
